Paper: PMC9161900
Source: Rummagene, which extracts columns of genes from supplementary tables. Genes are given as human symbols even where the study used another organism, and not in the table's order.

Column: KBIE_13_2054205.nxml--ID; KBIE_A_2054205_SM2271.docx-0-ID
Caption: most significantly after 2 μM T4O treatment, according to the RNA-seq and qRT-PCR results (**Table 1**)  Change level of differently expressed genes (DEGs) enriched in RHOA/RHO pathway, according to the data from RNA-seq and qRT-PCR (T4O treatment group vs DMSO treatment group). *, P < 0.05; **, P < 0.01ARHGEF37ARHGEF6MYL9ARHGAP35ARHGEF11ARHGEF2ARHGEF28MYL10MYL2MYL5MYL7RAC3ROCK2
Genes (13): ARHGAP35 ARHGEF11 ARHGEF2 ARHGEF28 ARHGEF37 ARHGEF6 MYL10 MYL2 MYL5 MYL7 MYL9 RAC3 ROCK2
